Gene lists read by software from the paper's tables and supplementary files (Rummagene). Names were converted to human gene symbols, whatever the organism studied; row order is not kept.

Genes (20): CCNH, TXN, DHFR, HINT1, AATF, ACAA2, CETN3, DMRT1, MRPL3, ACAD8, SMAD2, ANXA1, ACSBG2, UBE2R2, NREP, ZFAND5, CDK7, SELPLG, NSA2, OTUD7A
Column: 1471-2202-7-12.nxml--Gene
Caption: EST sequences against the chicken genome (see above). Primer sequences are given in Table **6**  Primer sequencesAATFACAA2ACAD8ANXA1BTF2-P44CAT1CCNHCDK7CETN3CEZANNE2CEZANNE2 e!CLACX3CRDHFRDMRT1HERP1/HEY2HINTHMGCOAMAT1MHM array cloneMHM GenBankMRPL3NAT5P311PRTD-NY3RJA094A01SMAD2SOLTSPINWSPINZTINP1TXNUBE2R2WLA084D05/ABWTWPKCI-8ZNF216ZO-2ZOV3

Genes (10): HINT1, DHFR, CDK7, TXN, SMAD2, DMRT1, ANXA1, SELPLG, CCNH, NSA2
Column: 1471-2202-7-12.nxml--Unnamed_0

Paper: PMC1386693
